Gene lists read by software from the paper's tables and supplementary files (Rummagene). Names were converted to human gene symbols, whatever the organism studied; row order is not kept.

Genes (21): CHUK, FADD, IKBKB, IKBKG, IL1A, IL1R1, MAP3K1, MAP3K14, MAP3K7, MYD88, NFKB1, NFKBIA, RELA, RIPK1, TAB1, TNF, TNFAIP3, TNFRSF1A, TNFRSF1B, TRADD, TRAF6
Column: aging-15-205129-s001.xlsx-Sheet1-Supplementary_Table_1_SNV_frequencies_of_NF-κB_gene_families_in_32_cancer_types; aging-15-205129-s002.xlsx-Sheet1-Supplementary_Table_2_Gene_expression_of_NF-κB_family_in_32_cancer_types_The_number_0_indicates_that_there_is_no_statistical_difference
Caption: tumors, we measured the SNV of NF-κB-related genes in various tumors (Figure 1A and **Supplementary Table 1**)

Paper: PMC10637793
